Gene lists read by software from the paper's tables and supplementary files (Rummagene). Names were converted to human gene symbols, whatever the organism studied; row order is not kept.

Genes (38): TUBB2A DHFR HSP90B1 TOP2B CDH2 LYN TP53 HSP90AA1 SNAI1 TOP2A SP1 TRAF7 RASSF1 POR SPP1 ADAM10 HDAC1 TUBA8 MMUT EP300 ULK2 SRC BCL10 FLT3 TUBE1 INHBA DDX51 TYMS WT1 PRR5 MSLN GLS RRM2 TUBA4A FOXM1 VIM TP63 PIAS3
Column: 12989_2024_565_MOESM1_ESM.docx-0-Genes; 12989_2024_565_MOESM2_ESM.docx-0-Genes

Genes (610): XDH ALDH7A1 IL18 NUDT21 TRIM72 ANK1 LUC7L BCL3 MYBPH NDUFS7 BANP DEGS1 NR4A2 ROCK1 TGFB1 ACADL HLA-A ACTB F8 ACTC1 ALDH1A3 SMC4 CCNA1 SOX2 NUPR1 APP GINS3 PGAM2 RRM1 SLC2A4 CAPN2 CBX5 LRP1 NDUFB10 CDC45 TK1 MMP14 GINS1 GINS4 CAV3 MAP2K7 BMF PKP1 MSTO1 CCP110 BAD TAP1 USP1 DNMT3A NRF1 SHC1 ARL6 KDELR2 SLC6A2 SEPTIN3 PEX13 E2F7 GOT1 TNNT1 PRIM2 MUL1 LYN CRYAB ATP2B4 MAPT HEY2 SOX5 COXFA4 RNF138 SART3 SHH CDCA8 NDUFA13 SDHD KPNA2 INPP1 DMPK GADD45GIP1 GJA1 COL18A1 RBL1 CDH3 SPAG5 SLC3A1 NCOA7 CEBPA SENP2 IFIH1 MXD3 HSP90AA1 FOXO1 TMOD2 TNFSF11 FABP5 UGCG HMGA1 CTSC DNMT1 COL5A2 C3 BUB1B SERP1 CCNB2 ABCA1 RORA HSPA5 GPR176 JUND SPHK1 HOXA1 PGD ATAD2 SOST NUP107 BLNK SDC1 IFNK FADD COQ5 IL18R1 CD14 RASSF1 NDUFA6 CYBB MAPK1 DLGAP5 IL11 TNFAIP8 TMPO PLOD2 SRPK1 CCR5 UNG NOX4 NDUFA2 E2F1 KIF18B ACTA2 MMS22L RBP1 ZKSCAN1 KIF22 TLR8 CDT1 RFC1 MSH5 MTHFS SETD5 STK32C TENT5A KLF3 TRADD IL10RA EZR SLC7A5 SATB2 XIAP BTG3 MYL1 TLR4 RBPJ LGMN SDHB NDRG4 TNNI1 ITGAV CDCA3 HPGD RAN VASP ST18 WEE1 GNAS NDUFA9 GLA FHL1 CP GPR85 FN1 SLC2A2 ADORA2B BGN DIAPH3 HMGCR TUBB2B MATK GCLC NFE2L2 CCNE1 ENPP1 TMEM50B MTSS1 MKI67 DHX9 MLYCD MYH8 ELK1 VIM ALDOC NOX1 PML PTTG1 SPC24 UQCRFS1 ADGRG6 TNNI2 NUMBL TPD52 MAP4K4 UGT1A6 STMN1 SH3GLB1 HRAS CAPN5 REEP1 NFKB1 GNPAT SLC2A3 TXN2 ABCG1 C1QA BCAR3 LCP2 MCM2 GREM1 PCGF5 NR4A1 KIF4A PLK2 RFC3 CD46 FGF21 ANXA5 SLC4A7 BCKDHA NFKBIA EDN1 COPG1 SEC11A PCTP NCAPD2 ULK1 HILPDA COQ7 FASN CIRBP TBP ITGAM SENP1 EDNRA FDXR SUPT3H MRPL53 MIF MCM6 ACSL5 IRF1 VCAM1 CD82 RAC2 ATF2 MBL2 TRIP13 PLK1 ITGB1 PLK3 ENO2 PEA15 MAGED1 APOE MRPS23 BRCA2 C3AR1 NSD3 MAPK3 MFN2 CXCL16 ERO1A WT1 TYMS GALR3 TCF19 STAT3 ATP1A1 TRH ACTN2 AREG RRAD SPC25 BCL2A1 NDUFB8 VSIR CHRNB1 MSTN ARPP19 TGFA SFTPB TNFRSF1A TMEM176A FBXL12 CALB1 MYH3 OCLN PTGFR PYGL IGFBP4 MYOM2 MMP11 E2F8 COX6A1 JAG2 PPARGC1A SDC4 STC2 CYSLTR1 ZFP36 BHMT PDS5B TMEM176B CREM CBR3 VDR NFE2L1 GPR34 DDX39A NFAT5 IL6ST PGP MRPL12 AKT1 NDRG1 RFC2 ASPH UBR2 MSR1 STK10 ADCY3 BARD1 POLD1 FLNA SAT1 NDUFV1 PCLAF ADAM10 ACO2 MMP13 SERTAD1 HIP1 TRIB3 CD83 MCM3 CALR ASF1A BNIP3L ASF1B ANKRD1 POU2F2 MCM10 RANBP1 SMC1A NFKBIZ SLC12A7 OLR1 RACGAP1 CACNA1S ALAS1 LPIN1 COX17 MCM7 AURKB OPRM1 RCN3 DEK KDM5A MYOD1 RAD21 DYNLT1 CENPM HAND2 ADSS2 TOPBP1 CXCL3 SLC37A4 CASP1 GPT2 MAPK8 B3GNT5 BRCA1 NDUFA5 CHCHD3 SCD WDR90 KDM2A ATP2A2 IRF9 SDC2 STIM1 ENTPD4 CDH22 SFTPA1 ZMAT3 MCM5 ORC6 FOSB WNT10A CDK4 RAMP3 FSCN1 B9D1 ABCB1 DAP PENK SNAI1 AURKA CITED4 CYP3A4 KDELR3 SH3BP4 SOX4 MRPL58 BCL2L1 ACTN1 ACTA1 EPHA2 LAMP2 CCNI SH3RF1 P4HA2 CCNL2 ZEB2 RELA PRMT1 IL7 MYH4 IFITM3 CCNB1 FBLN1 GBP2 TSLP MDH1 FCER1G PA2G4 KDELR1 AXL H2AX DEPDC1 PLD1 CD44 ARPC2 TNFRSF9 HIF1A IL15 FOSL1 EGR1 EPO ATR HMMR SMAD7 CCNL1 CLIP2 CDK1 CHEK2 FHL2 CELSR1 RHOB PRDM1 RARA PRDX4 FZD1 ICAM1 GDNF DSCC1 NUAK2 SUV39H1 TFRC CSF1 CAV1 PSIP1 GPR27 PBX4 GDF15 NDUFA10 NASP CKS2 ZC3H12A PPM1D ADAMTS9 TNN NME1 IL6 LMNB1 JPT1 SMURF2 FXYD1 CDKN1A C2 LIG1 TIMELESS GCH1 PSEN2 HUS1 ERAP1 ACSS1 C1QC DUSP5 CXCL6 ATP5F1A GAP43 CDC20 GMNN GAS6 XPO1 RAD18 BBC3 PRKCD ISL1 RAD51 CDKN2C DIO3 POLE TRAF1 PPIF IGF2 MYBL2 MYL11 PSMB9 TNFRSF1B DAB2 ITGB2 GAD2 TUBB FOSL2 ZFP36L1 INMT CSF1R IRS1 MFHAS1 IL1B FYB1 RRAGD MPC1 MELK CDC25B CLCF1 CENPE NFKB2 NDUFS2 IFNAR1 DUSP6 ZYX F2RL1 ITGB8 FTL RRM2 DNAJB6 SLIT2 PARK7 CXCL2 AHR H4C11 CHEK1 SLC2A1 MRPL11 CNOT9 CPT1A SMC3 ARFGAP3 GPR61 STAR SSRP1 PRDX1 KIF2C TAP2 SPTBN1 SF3B1 VLDLR SLBP LTBP3 ORC1 TNFAIP2 MYBPC1 C1R MCM4 ITGAL TIMP1 SERPINB1 ATG7 GRTP1 SRSF2 ADM DHRS1 PER1 STAT1 EFNB2 NDUFA3 VCAN KRT17 CCNE2 NUP205 CKM TACC3 MAP2K6 LAMB1 CTTN TRPC6 EZH2 RAD51AP1 KLF15 ESPL1 PDK4
Column: 12989_2024_565_MOESM3_ESM.docx-0-Target

Paper: PMC10829475
